Paper: PMC6697636
Source: Rummagene, which extracts columns of genes from supplementary tables. Genes are given as human symbols even where the study used another organism, and not in the table's order.

Column: oncotarget-10-4937-s002.xlsx-CLB-MA_hg19_multianno-Unnamed_7
Genes (30): ABCG8, ALK, ANK3, ARHGAP6, CNTROB, CYB5B, DPP4, HSP90AB1, IGF1R, IL18RAP, KBTBD13, KCTD19, KRT77, KRTAP5-1, LNP1, MAGEC3, NKRF, NNT, NRXN1, OR4K2, PABPC1, PCDHA13, ROBO1, RP1L1, TAS2R43, TTLL4, TUFM, VCF2, YY1, ZNF585B
